Paper: PMC7072733
Gene lists read by software from the paper's tables and supplementary files (Rummagene). Names were converted to human gene symbols, whatever the organism studied; row order is not kept.

Column: cells-09-00498.nxml--Gene
Caption: which might facilitate the intracellular accumulation and hence the action of their substrate drugs (**Table 2**)  Plasma membrane transporters with potential usefulness as targets in CCAASBTOCT1ENT1LAT1GLUT1SVCT2NISMDR1MRP1MRP2MRP3
Genes (5): SLC2A1, AQP5, ENO1, MINDY4, ABCC3

Column: cells-09-00498.nxml--Protein
Genes (6): SLC23A2, ABCC3, SLC10A2, SLC2A1, SLC5A5, SLC29A1
